Paper: PMC8551420
Gene lists read by software from the paper's tables and supplementary files (Rummagene). Names were converted to human gene symbols, whatever the organism studied; row order is not kept.

Column: mmc1.docx-4-Name
Caption: Multimedia component 1
Genes (6): ATG5, ATG7, GAPDH, MITF, TFE3, TFEB
